Source: Rummagene, which extracts columns of genes from supplementary tables. Genes are given as human symbols even where the study used another organism, and not in the table's order.

Genes (76): SLC22A5, LZTR1, DES, LIAS, FLNC, PRKAG2, MRPS22, MAP2K1, CAV3, COA5, KRAS, PLN, TNNI3, FHL1, ACTN2, COX15, FOXRED1, TNNT2, BAG3, JPH2, ELAC2, BRAF, MRPL44, MRPL3, PMM2, SLC25A4, SURF1, TNNC1, TMEM70, CSRP3, TPM1, GYG1, ALPK3, ACADVL, DLD, FHOD3, COQ2, MTO1, MYOZ2, ATPAF2, MLYCD, LAMP2, RIT1, GAA, HFE, COX6B1, PTPN11, GLA, TTR, MYH7, HRAS, AGK, MAP2K2, MYBPC3, SLC25A3, SOS1, ACTC1, NRAS, FXN, RAF1, SCO2, TRIM63, MYPN, ACTA1, MYL2, AGL, KLHL24, FHL2, ACAD9, APOA1, COA6, MYL3, GFM1, SHOC2, LDB3, NF1
Column: cr-13-398-s002.docx-0-AARS2
Caption: covered transcribed sequences of 77 genes (exons and untranslated region (UTR) regions) was used (**Supplementary Material 2**)  The list of 77 genes in our custom panel associated with hypertrophic and restrictive cardiomyopathies, which was applied for genetic testing in presented case  Click here for additional data file

Paper: PMC9822668
